Paper: PMC6789878
Gene lists read by software from the paper's tables and supplementary files (Rummagene). Names were converted to human gene symbols, whatever the organism studied; row order is not kept.

Column: tropicalmed-04-00105.nxml--Unnamed_0
Caption: parity, were made up of a minimum 5 and a maximum 14 participants (see **Table 3**)  Characteristics of the participants in Focus Group Discussions (FGD)FGD1FGD2FGD3FGD4FGD5FGD6FGD7FGD8FGD9FGD10
Genes (6): FGD1, FGD4, FGD3, FGD5, FGD6, FGD2
